Paper: PMC11006458
Gene lists read by software from the paper's tables and supplementary files (Rummagene). Names were converted to human gene symbols, whatever the organism studied; row order is not kept.

Column: aging-16-205661-s002.pdf-0-Antibody
Genes (6): CD44, GAPDH, MYC, POU5F1, PROM1, USP36
